Source: Rummagene, which extracts columns of genes from supplementary tables. Genes are given as human symbols even where the study used another organism, and not in the table's order.

Genes (13): DKC1, AP2A1, HMGA1, EGFR, NOP56, CDK1, PTPN3, KPNA3, CEBPB, HDAC2, MET, SF3A1, HNRNPK
Column: ncomms7622.nxml--Protein
Caption: PC9 and PC9/gef cells, we analyzed the phosphorylation stoichiometry of these two cells individually. **Table 1**  Selected examples of differential phosphorylation stoichiometry between drug sensitive (PC9) and resistance (PC9/gef.) lung cancer cellHMGA1AP2A1CDK1DKC1PTPN3KPNA3CEBPBHNRNPKMETSF3A1NOP56EGFRHDAC2

Paper: PMC4389224
